Paper: PMC3273349
Gene lists read by software from the paper's tables and supplementary files (Rummagene). Names were converted to human gene symbols, whatever the organism studied; row order is not kept.

Column: bjc2011547x4.xls-Sheet1-Supplementary_table_2
Caption: Click here for additional data file
Genes (6): CSMD3, EMP3, SLC2A10, SUSD5, GAPDH, ACTB
